Paper: PMC4802415
Source: Rummagene, which extracts columns of genes from supplementary tables. Genes are given as human symbols even where the study used another organism, and not in the table's order.

Column: mmc2.xlsx-selected_entries-Unnamed_18; mmc2.xlsx-selected_entries-Unnamed_19
Caption: abundant isoforms among the Rac and Rho family in these cells (Tables S5 and **S6**)  Table S6. Copy Numbers as Determined by the Proteome Ruler Approach across the Identified Proteome, Related to Figure 2
Genes (21): RHOG, RHOT2, ARHGEF18, YWHAQ, RAC2, YWHAB, YWHAH, SFN, ARHGEF7, ARHGEF2, YWHAG, YWHAZ, ARHGEF28, ARHGEF10, YWHAE, RHOC, ARHGEF12, RHOF, ARHGEF1, RHOT1, PAK2
